Paper: PMC7411476
Gene lists read by software from the paper's tables and supplementary files (Rummagene). Names were converted to human gene symbols, whatever the organism studied; row order is not kept.

Column: 2585960.f1.docx-0-Molecular_sorting; 2585960.f1.docx-0-Molecular_sorting_1; 2585960.f1.docx-0-Molecular_sorting_2; 2585960.f1.docx-1-Molecular_sorting; 2585960.f1.docx-1-Molecular_sorting_1; and 1 more
Caption: Table S1: cytokine in ST36 acupoint sorted by complex network analysis on day 1. Table S2: cytokine in ST36 acupoint sorted by complex network analysis on day 7. Table S3: cytokine in ST36 acupoint sorted by complex network analysis on day 15  Click here for additional data file
Genes (14): VEGFA, IL2, CCL2, IL6, IL5, IL17A, IL7, IL13, CXCL1, CRP, IL4, IL18, CCL5, IL10

Column: 2585960.f1.docx-2-Molecular_sorting; 2585960.f1.docx-2-Molecular_sorting_1; 2585960.f1.docx-2-Molecular_sorting_2
Genes (13): CRP, IL4, IL2, IL10, IL18, VEGFA, IL7, IL6, IL13, CXCL1, CCL2, CCL5, IL17A
